Paper: PMC5035578
Source: Rummagene, which extracts columns of genes from supplementary tables. Genes are given as human symbols even where the study used another organism, and not in the table's order.

Column: v1.xml-Table_2-Target_gene
Genes (15): ADAM10, ADAM17, AGTR2, CCL2, CXCL1, ICAM1, IL18, IL6, MMP14, MMP2, MMP9, RECK, TIMP1, TRAF3IP2, VCAM1
